Paper: PMC9019152
Source: Rummagene, which extracts columns of genes from supplementary tables. Genes are given as human symbols even where the study used another organism, and not in the table's order.

Column: fcvm-09-840647.nxml--Unnamed_0
Caption: and protein QC and/or diseases such as myxomatous mitral valve (MMV), BAV and AD (**Tables 3**)  Genes associated with differentially methylated promoters between aortic and mitral valve tissue and their involvement in valve development and diseaseNOS1ACTC1MYL2MT1FCLEC11ARBL1SLC16A3NPPBCDH4HAS1WNT5BUbiquitin-related genesSMAD3RXRASH3KBP1APOA5
Genes (15): ACTC1 APOA5 CDH4 CLEC11A HAS1 MT1F MYL2 NOS1 NPPB RBL1 RXRA SH3KBP1 SLC16A3 SMAD3 WNT5B
